Paper: PMC6783462
Source: Rummagene, which extracts columns of genes from supplementary tables. Genes are given as human symbols even where the study used another organism, and not in the table's order.

Column: 41598_2019_50936_MOESM2_ESM.xlsx-Sup_Table_9-Supplemental_Table_9_Genes_listed_in_COSMIC_to_be_commonly_mutated_using_the_Fisher_s_exact_test_method_for_the_outlier_CCLs_in_CCLE_data
Caption: form based on AIC for each CCL and drug combination presented in Supplemental Tables **1**  Supplemental Tables 1 - 10
Genes (509): ABCA3, ABCB8, ABL1, ABL2, ACAP1, ACVR2A, ADAR, ADNP2, ADRA1A, AGBL5, AGRN, AHRR, AKAP6, AKT3, ALPK3, AMFR, AMPD2, ANK2, ANKEF1, ANKRD30A, APBB1, APBB1IP, APC, APOC4, AR, ARAP3, ARFGAP3, ARHGAP9, ARHGEF4, ARID1A, ARID1B, ARRB1, ARV1, ASTN2, ATCAY, ATF2, ATM, ATP2A3, ATP2C2, ATP8B4, AVPI1, AXIN1, AXL, B2M, B3GALT4, BAG6, BAP1, BAZ1B, BCAR1, BCKDK, BEND7, BNIP5, BOC, BRAF, BRCA1, BRCA2, BSPRY, C1QB, C5orf34, CACNA1B, CACNA1H, CAMKK2, CAMTA1, CAPN11, CARMIL3, CASTOR1, CCDC136, CCDC66, CD2, CDC5L, CDH1, CDK18, CDK4, CDKL5, CDKN2A, CDKN2C, CDS1, CENPE, CEP85L, CFHR5, CFL2, CHCT1, CLASRP, CLCA2, CLK3, CLPTM1L, CLSPN, CNGA2, CNGB1, CNTROB, COL19A1, COL4A4, COLGALT2, CPAMD8, CPS1, CREBBP, CROCC, CRYAA, CTCF, CTIF, CTNNA1, CTNNB1, CUTC, CXCR5, CYB5R4, CYP1A2, CYP2D6, CYP4A22, DAW1, DBN1, DCLK1, DDR2, DDX18, DDX3X, DGKE, DGKG, DHX32, DIP2C, DIS3L2, DNAH9, DNAJA3, DNAJC24, DNASE1L3, DNM2, DNMT3A, DPYD, DUOX1, DYSF, EDNRA, EGFR, ELP2, ENPEP, EP300, EP400, EPG5, EPHA2, EPHA5, ERBB2, ERBB3, ERBB4, ERCC3, ETV6, EXOC3L1, EXOSC3, EZH2, FABP4, FAM131A, FAM217B, FARP1, FASTK, FBXW7, FEM1C, FGD3, FGFR1, FGFR2, FGFR3, FHOD1, FHOD3, FKTN, FLACC1, FLNA, FLNC, FLT1, FMNL3, FMOD, FNDC3B, FRMPD1, G6PC1, GAB1, GABRA4, GALK2, GALNT15, GFRAL, GGA1, GIPC3, GJB1, GNA11, GNB1L, GNPAT, GOLGB1, GOLIM4, GPHB5, GPNMB, GPR180, GRIN2C, GRK3, HCAR1, HEPACAM2, HIPK4, HNF1A, HOOK1, HOXA4, HRAS, HSD17B8, IDH1, IDH2, IFNA2, INHBE, IPO7, IRF8, ITGA9, ITGAL, ITGB2, ITPR1, ITPRID2, JAK1, JAK2, JUP, KCNIP3, KCNT2, KDM6A, KDR, KEAP1, KLHL10, KMT2C, KMT2D, KRAS, KRTAP21-1, KSR2, LDHB, LGALS2, LHCGR, LLGL1, LOXL2, LPO, LRP1B, LRRK2, LURAP1, LY6G6F, LYST, LZTS2, MAGEB10, MAGEC2, MAGED2, MAOA, MAP2K1, MAP2K2, MAP2K4, MAP3K15, MAP3K20, MAP3K7, MAP4K3, MAP7D1, MAPK7, MAPKBP1, MASP1, MATK, MAX, MBLAC1, MCF2L2, MED12, MED14, MEF2C, MERTK, MET, MIA2, MICAL1, MIMS1, MMP15, MOGAT1, MPL, MSH6, MST1R, MTOR, MUC16, MYBPC2, MYH1, MYH9, MYL10, MYLK4, MYO15A, MYO3A, NAA25, NCOA6, NEFM, NEK11, NF1, NF2, NFASC, NFE2L2, NFKBIA, NFKBIE, NHS, NLRP9, NOA1, NOP9, NOS2, NOTCH1, NOX5, NRAS, NSMCE2, NUFIP2, NUP205, NUP98, OBSCN, OCA2, OR10A2, OR12D3, OR1S1, OR2M4, OR8D2, OR9Q2, OSTC, OTC, OTUD4, PANX2, PARD3B, PAX5, PBRM1, PCDHB15, PCDHGA1, PCM1, PCNT, PDCD11, PDCD6, PDGFRA, PDGFRB, PDK1, PDPR, PEBP4, PHC1, PHF19, PIK3CA, PIK3R1, PIP5K1C, PKDREJ, PKHD1L1, PKMYT1, PKN3, PLA2G4A, PLCB2, PLD2, PLS3, PNPLA1, PODXL, POLD1, POLH, PPHLN1, PPM1E, PPM1F, PPP1R12A, PPP2R1A, PRDM4, PRDX5, PREX1, PRKAA2, PRKCD, PRR23B, PRRC2A, PRRT1, PSME4, PTCH1, PTEN, PTPN13, PXDC1, RAC1, RAF1, RALGAPA1, RANBP3, RAP1GAP, RB1, RBM25, RFC4, RFX2, RGL1, RGS22, RIF1, RNF149, RNF43, RP1L1, RPRD1A, RPS6KB2, RRP9, RTP1, RUNX1, RYR1, RYR2, SACK1F, SATL1, SCN3A, SCP2, SEMA3A, SEMA5B, SERPINB1, SGK3, SH2D3A, SHCBP1, SHISA6, SHROOM2, SIK3, SIX4, SKIC2, SLC25A30, SLC4A3, SLC67A2, SLC6A5, SLC7A7, SLC8A3, SLC9A2, SMAD4, SMARCA4, SMARCAL1, SMARCB1, SMC6, SMG1, SMO, SMOX, SOCS1, SORBS1, SORCS1, SOX15, SPATA21, SPATS2, SPEN, SPO11, SPOCD1, SPTA1, SPTAN1, SPTBN1, SPTY2D1, SRARP, STAB1, STAG2, STARD8, STAT1, STK11, STK31, STKLD1, STRBP, STX12, SULT6B1, SUPT3H, SURF1, SYT3, TAC4, TAF1, TAS2R13, TBXAS1, TC2N, TEKT4, TESK1, TET2, TG, TGFBR2, TGM3, TICAM1, TIFA, TLN2, TMEM161A, TMEM270, TMEM37, TMEM62, TMTC4, TP53, TP63, TPM4, TRIB2, TRIM36, TRIO, TRPC4, TRPM5, TRRAP, TSC1, TSC22D4, TSPAN4, TSSK6, TTC7A, TXNDC15, TYK2, UBE2I, UBR4, UBR5, UGT1A9, UQCC1, UQCR11, USP29, USP34, VEZF1, VHL, VRK1, VSIR, VWF, WARS1, WDCP, WDR48, WFDC1, WNK1, WT1, XAB2, XDH, XIRP1, XKR7, XPO5, ZBTB3, ZCCHC14, ZDHHC4, ZFHX4, ZFYVE26, ZKSCAN2, ZNF142, ZNF25, ZNF277, ZNF281, ZNF318, ZNF37A, ZNF436, ZNF532, ZNHIT2, ZSWIM8

Column: 41598_2019_50936_MOESM2_ESM.xlsx-Sup_Table_10-Supplemental_Table_10_Genes_listed_in_COSMIC_to_be_commonly_mutated_using_the_Fisher_s_exact_test_method_for_the_outlier_CCLs_in_GDSC_data
Caption: form based on AIC for each CCL and drug combination presented in Supplemental Tables **1**  Supplemental Tables 1 - 10
Genes (57): AKT1, ATR, AXIN1, BCORL1, BRAF, CBL, CDC42, CDK4, CDKN2A, CDKN2C, CHEK2, CREBBP, CTNNB1, DDR2, EGFR, EP300, ERBB2, ERBB3, ERBB4, FBXW7, FLT1, FLT3, FLT4, FOXL2, HRAS, KDR, KRAS, MAP2K1, MAP4K4, MAX, MET, MST1R, MTOR, NFE2L2, NOTCH1, NOTCH2, NPM1, NRAS, PDK1, PIK3C2A, PIK3CA, PPP2R1A, PTEN, PTPN11, PTPN13, RAD21, RB1, RET, SMAD4, SMARCA4, SMARCB1, STAG2, STK11, TERT, TGFBR2, TNFAIP3, TP63
